Gene lists read by software from the paper's tables and supplementary files (Rummagene). Names were converted to human gene symbols, whatever the organism studied; row order is not kept.

Genes (7): GAPDH, SERPINA5, SERPINB6, SERPINE1, SERPINE2, SERPINF2, SERPING1
Column: 1477-7827-9-72.nxml--Gene_name
Caption: customized microarray were synthesized on a glass slide. The annotated bovine oligonucleotide array represented **1**  Details of the primers used for quantitative real-time RT-PCR analysisSERPINA5SERPINB6SERPINE1SERPINE2SERPINF2SERPING1GAPDH

Paper: PMC3117774
